Paper: PMC5666357
Gene lists read by software from the paper's tables and supplementary files (Rummagene). Names were converted to human gene symbols, whatever the organism studied; row order is not kept.

Column: toxins-09-00310.nxml--Antigens_Used_in_Pre-Absorption_Test
Caption: at working dilution with 20 μg/mL of the respective peptide completely eliminated the immunoreaction (**Table 6**)  List of antigens used in pre-absorption testCGRPDβH-blocking peptideGALL-ENKnNOSNPYPACAPSOMSPVAChTVIP
Genes (6): TFF2, NPY, NOS1, GRHL3, VIP, GAL
